Paper: PMC3986253
Source: Rummagene, which extracts columns of genes from supplementary tables. Genes are given as human symbols even where the study used another organism, and not in the table's order.

Column: pone.0094861.s004.docx-0-Gene
Caption: **Table S2**  List of all coding variants in the candidate region, before the filtering out of variants that do not cause alterations in the amino acid sequence, and exclusion of variants after comparison with other genomes.(DOCX)  Click here for additional data file
Genes (7): EVC2, EVC, STX18, STK32B, CYTL1, C4orf50, CRMP1
